Paper: PMC5316548
Gene lists read by software from the paper's tables and supplementary files (Rummagene). Names were converted to human gene symbols, whatever the organism studied; row order is not kept.

Column: DataSheet1.xlsx-data1-Gene_Symbol; DataSheet1.xlsx-OVERALL_SUMMARY-Unnamed_3; DataSheet1.xlsx-SmryAllSiMFR-Gene_Symbol
Caption: were also DENV IEGs, required for full antiviral effects of IFN against DENV (Datasheet **S1**)  Click here for additional data file
Genes (111): ACSL6, ACTN2, ADAM30, AKAP8L, ALG10, ANKFY1, APC2, ASCL1, ASPA, BCHE, CAPN6, CCL26, CDX2, CPA6, DCT, DMRT1, DPP4, DR1, DRD1, EIF3H, EIF4E, ENTPD3, EPO, ETV3, FANCD2, FANCG, FFAR2, FN1, FOXI1, GCKR, GCM1, GUCY1B1, GZMA, HELZ2, HEY2, HRH4, HSFY1, HSP90AA1, HSP90AB1, IFNAR1, IFNAR2, IFNGR1, IL10RB, IQGAP2, IRF7, IRF9, ITGB1, JAK1, KAT8, KCNIP3, KMT2E, LIPG, MAP2K4, MAP7, MCM7, MYBL1, MYOT, NBEA, NCAM2, NFATC2, NLRP14, OTC, OTOP1, OTUB1, PAFAH2, PAX5, PCDHB12, PCDHB14, PDIA2, PGD, PLEKHA1, PPARA, PPP3CB, PRDM5, RAB4B, RALA, RANBP2, RAPGEF1, RASGRF1, REM1, REV3L, RGPD8, RNF32, RNGTT, ROCK1, S100A8, SCAF4, SLC27A2, SLC60A2, SMAD3, SRSF11, SSX2IP, ST14, STAT1, STAT2, SULT1E1, TAFA5, TAS2R5, TEAD3, TENT4A, TFB2M, TGFBR1, THNSL1, TM7SF3, TTC5, TWNK, TYK2, UCHL3, ZBTB6, ZNF224, ZNF469

Column: DataSheet1.xlsx-plate_1-Gene_Symbol; DataSheet1.xlsx-AllgeneSFRP1-Gene_Symbol
Caption: were also DENV IEGs, required for full antiviral effects of IFN against DENV (Datasheet **S1**)  Click here for additional data file
Genes (57): ACSL6, AKAP8L, APC2, ASCL1, ASPA, CDX2, CPA6, DMRT1, DPP4, DR1, DRD1, EIF3H, EIF4E, ETV3, FANCG, FFAR2, FOXI1, GCKR, GCM1, HEY2, HRH4, HSFY1, HSP90AA1, HSP90AB1, IFNAR1, IQGAP2, IRF7, IRF9, JAK1, KCNIP3, KMT2E, MAP2K4, MYBL1, NBEA, NCAM2, NFATC2, NLRP14, PAX5, PCDHB12, PCDHB14, PLEKHA1, PRDM5, RAB4B, RALA, RAPGEF1, REM1, RGPD8, ROCK1, S100A8, SMAD3, SRSF11, TAS2R5, TEAD3, TGFBR1, THNSL1, TYK2, ZBTB6

Column: DataSheet1.xlsx-plate_2-Gene_Symbol; DataSheet1.xlsx-AllgeneSFRP2-Gene_Symbol
Caption: were also DENV IEGs, required for full antiviral effects of IFN against DENV (Datasheet **S1**)  Click here for additional data file
Genes (52): ACTN2, ADAM30, ALG10, ANKFY1, BCHE, CAPN6, CCL26, DCT, ENTPD3, EPO, FANCD2, FN1, GUCY1B1, GZMA, HELZ2, IFNAR1, IFNAR2, IFNGR1, IL10RB, ITGB1, KAT8, LIPG, MAP7, MCM7, MYOT, OTC, OTUB1, PAFAH2, PDIA2, PGD, PPARA, PPP3CB, RANBP2, RASGRF1, REV3L, RNF32, RNGTT, SCAF4, SLC27A2, SLC60A2, ST14, STAT1, STAT2, SULT1E1, TAFA5, TENT4A, TFB2M, TM7SF3, TWNK, UCHL3, ZNF224, ZNF469

Column: DataSheet1.xlsx-posON2plt-Gene_Symbol
Caption: were also DENV IEGs, required for full antiviral effects of IFN against DENV (Datasheet **S1**)  Click here for additional data file
Genes (87): ACSL6, ACTN2, ADAM30, AKAP8L, ALG10, ANKFY1, ASCL1, BCHE, CAPN6, CCL26, CDX2, DCT, DPP4, EPO, FANCD2, FFAR2, FN1, FOXI1, GCKR, GCM1, GUCY1B1, GZMA, HELZ2, HEY2, HRH4, HSFY1, HSP90AA1, HSP90AB1, IFNAR1, IFNAR2, IFNGR1, IQGAP2, IRF9, ITGB1, JAK1, KAT8, KCNIP3, KMT2E, LIPG, MAP2K4, MAP7, MCM7, MYBL1, MYOT, NCAM2, NFATC2, NLRP14, OTC, OTOP1, OTUB1, PAFAH2, PAX5, PCDHB14, PDIA2, PGD, PLEKHA1, PPARA, PPP3CB, PRDM5, RALA, RANBP2, RASGRF1, REM1, REV3L, RNF32, RNGTT, ROCK1, S100A8, SCAF4, SLC27A2, SLC60A2, SMAD3, SRSF11, SSX2IP, STAT2, SULT1E1, TAFA5, TAS2R5, TEAD3, THNSL1, TM7SF3, TTC5, TWNK, TYK2, UCHL3, ZNF224, ZNF469

Column: DataSheet1.xlsx-3siRNA-Gene_Symbol; DataSheet1.xlsx-Sheet1-Unnamed_6; DataSheet1.xlsx-OVERALL_SUMMARY-Unnamed_5
Caption: were also DENV IEGs, required for full antiviral effects of IFN against DENV (Datasheet **S1**)  Click here for additional data file
Genes (14): ALG10, BCHE, DCT, DPP4, GCM1, GZMA, KMT2E, LIPG, MCM7, MYOT, NLRP14, PDIA2, PPARA, TTC5

Column: DataSheet1.xlsx-2siRNA-Gene_Symbol; DataSheet1.xlsx-Sheet1-Unnamed_7; DataSheet1.xlsx-OVERALL_SUMMARY-Unnamed_6
Caption: were also DENV IEGs, required for full antiviral effects of IFN against DENV (Datasheet **S1**)  Click here for additional data file
Genes (33): ACTN2, ADAM30, AKAP8L, ANKFY1, ASCL1, CDX2, FANCD2, FN1, HELZ2, HSP90AA1, HSP90AB1, IFNGR1, IRF9, ITGB1, MAP2K4, OTC, OTOP1, OTUB1, PAFAH2, PCDHB14, PLEKHA1, PPP3CB, PRDM5, RALA, S100A8, SLC27A2, SSX2IP, SULT1E1, TAFA5, TM7SF3, TWNK, TYK2, UCHL3

Column: DataSheet1.xlsx-1siRNA-Gene_Symbol; DataSheet1.xlsx-Sheet1-Unnamed_8; DataSheet1.xlsx-OVERALL_SUMMARY-Unnamed_7
Caption: were also DENV IEGs, required for full antiviral effects of IFN against DENV (Datasheet **S1**)  Click here for additional data file
Genes (36): ACSL6, CAPN6, CCL26, EPO, FFAR2, FOXI1, GCKR, GUCY1B1, HEY2, HRH4, HSFY1, IQGAP2, KAT8, KCNIP3, MAP7, MYBL1, NCAM2, NFATC2, PAX5, PGD, RANBP2, RASGRF1, REM1, REV3L, RNF32, RNGTT, ROCK1, SCAF4, SLC60A2, SMAD3, SRSF11, TAS2R5, TEAD3, THNSL1, ZNF224, ZNF469

Column: DataSheet1.xlsx-Sheet1-Unnamed_1
Caption: were also DENV IEGs, required for full antiviral effects of IFN against DENV (Datasheet **S1**)  Click here for additional data file
Genes (81): ACSL6, ACTN2, ADAM30, AKAP8L, ALG10, ANKFY1, ASCL1, BCHE, CAPN6, CCL26, CDX2, DCT, DPP4, EPO, FANCD2, FFAR2, FN1, FOXI1, GCKR, GCM1, GUCY1B1, GZMA, HELZ2, HEY2, HRH4, HSFY1, HSP90AA1, HSP90AB1, IFNAR1, IFNAR2, IFNGR1, IQGAP2, IRF9, ITGB1, JAK1, KCNIP3, KMT2E, LIPG, MAP2K4, MCM7, MYBL1, MYOT, NCAM2, NFATC2, NLRP14, OTC, PAFAH2, PAX5, PCDHB14, PDIA2, PLEKHA1, PPARA, PPP3CB, PRDM5, RALA, RANBP2, RASGRF1, REM1, REV3L, RNF32, RNGTT, ROCK1, S100A8, SCAF4, SLC27A2, SLC60A2, SMAD3, SRSF11, SSX2IP, STAT2, SULT1E1, TAFA5, TAS2R5, TEAD3, THNSL1, TM7SF3, TWNK, TYK2, UCHL3, ZNF224, ZNF469

Column: DataSheet1.xlsx-3siComprsdFR-Gene_Symbol
Caption: were also DENV IEGs, required for full antiviral effects of IFN against DENV (Datasheet **S1**)  Click here for additional data file
Genes (15): ALG10, BCHE, DCT, DPP4, GCM1, GZMA, KMT2E, LIPG, MCM7, MYOT, NLRP14, PDIA2, PPARA, TTC5, TYK2

Column: DataSheet1.xlsx-2siComprsdFR-Gene_Symbol
Caption: were also DENV IEGs, required for full antiviral effects of IFN against DENV (Datasheet **S1**)  Click here for additional data file
Genes (32): ACTN2, AKAP8L, ANKFY1, ASCL1, CDX2, DCT, FANCD2, GZMA, HELZ2, HSP90AA1, HSP90AB1, IFNGR1, IRF9, ITGB1, KMT2E, LIPG, MAP2K4, MCM7, MYOT, PAFAH2, PCDHB14, PLEKHA1, PPP3CB, PRDM5, RALA, S100A8, SCAF4, SLC27A2, SRSF11, SULT1E1, TM7SF3, TWNK

Column: DataSheet1.xlsx-RnksCmprsdFRs-Gene_Symbol
Caption: were also DENV IEGs, required for full antiviral effects of IFN against DENV (Datasheet **S1**)  Click here for additional data file
Genes (40): ACTN2, AKAP8L, ANKFY1, ASCL1, CDX2, DCT, DPP4, FANCD2, GCM1, GZMA, HELZ2, HSP90AA1, HSP90AB1, IFNAR1, IFNAR2, IFNGR1, IRF9, ITGB1, JAK1, KMT2E, LIPG, MAP2K4, MCM7, MYOT, NLRP14, PAFAH2, PCDHB14, PDIA2, PLEKHA1, PPP3CB, PRDM5, RALA, S100A8, SCAF4, SLC27A2, STAT2, SULT1E1, TM7SF3, TWNK, TYK2
